Gene lists read by software from the paper's tables and supplementary files (Rummagene). Names were converted to human gene symbols, whatever the organism studied; row order is not kept.

Genes (9): CCR2 CCR3 CCR4 CCR5 CCR7 CCR9 CXCR4 CXCR5 CXCR6
Column: ijn-16-8485.nxml--Chemokine_Family
Caption: angiogenesis around joints.101,104,105 More than 50 chemokines are present in the rheumatoid synovial membrane (**Table 2**)  Rheumatoid Arthritis (RA) Chemokines Present in the Pathological Environment and Chemokine Receptors Present in Mesenchymal Stem CellsCCR1CCL2, CCL7, CCL16CCL5, CCL7, CCL8, CCL15CCL17CCL3, CCL5, CCL8, CCL14CCL21xCXCR3CXCL12CXCL13CXCL16CX3CR1 (GPR13)

Genes (7): CCL17 CCL21 CCR1 CXCL12 CXCL13 CXCL16 CXCR3
Column: ijn-16-8485.nxml--Chemokine_Receptor_on_MSCs

Paper: PMC8725870
